Source: Rummagene, which extracts columns of genes from supplementary tables. Genes are given as human symbols even where the study used another organism, and not in the table's order.

Genes (8): GAPDH, HSPH1, HSP90AA1, CHORDC1, FUT2, ANGPTL4, FABP4, ADIPOQ
Column: toxins-14-00856.pdf-1-Gene

Paper: PMC9783239
